Source: Rummagene, which extracts columns of genes from supplementary tables. Genes are given as human symbols even where the study used another organism, and not in the table's order.

Genes (21): CCL2, CCL27, CCL5, CCL7, CXCL10, CXCL9, HGF, IL10, IL13, IL17A, IL18, IL2, IL4, IL5, IL6, IL7, IL9, KITLG, MIF, TNFSF10, VEGFA
Column: medi-104-e45312-s001.docx-1-Abbreviations; medi-104-e45312-s001.docx-2-Abbreviations; medi-104-e45312-s001.docx-3-Abbreviations

Genes (22): CCL2, CCL27, CCL5, CCL7, CXCL10, CXCL9, HGF, IL13, IL17A, IL18, IL1RN, IL2, IL4, IL5, IL6, IL7, IL9, KITLG, MIF, TNF, TNFSF10, VEGFA
Column: medi-104-e45312-s001.docx-4-systemic_inflammatory_regulators; medi-104-e45312-s001.docx-6-systemic_inflammatory_regulators; medi-104-e45312-s001.docx-7-systemic_inflammatory_regulators

Paper: PMC12537116
